Paper: PMC5739103
Gene lists read by software from the paper's tables and supplementary files (Rummagene). Names were converted to human gene symbols, whatever the organism studied; row order is not kept.

Column: kepi-12-09-1356555-s001.docx-7-Gene; kepi-12-09-1356555-s001.docx-10-Gene
Caption: kepi_a_1356555_supporting_information.docx
Genes (38): CD82, DUSP2, ANTXR2, DMBT1, ENO3, ASPH, ARHGAP26, CARD14, EGFR, DUSP5, EPHA2, COL6A1, EMP1, ANPEP, DHRS3, AKR1C1, CHST11, COL13A1, CLDN1, ALDH3A1, EFNA5, AMPD3, EHBP1L1, ARID3A, ATP11A, ADAMTS6, AP1S1, CYP39A1, ENC1, C10orf90, EPB41L4B, ABCC2, ADAMTSL1, COL8A1, DCBLD2, DOCK4, BMAL2, EHF

Column: kepi-12-09-1356555-s001.docx-8-Gene; kepi-12-09-1356555-s001.docx-11-Gene
Caption: kepi_a_1356555_supporting_information.docx
Genes (46): LIFR, MSLN, GJB2, GJB3, MXD1, HMCN1, MITF, MICAL2, MYO1G, KIAA1549, FLVCR2, KRT222, ITGB4, LAPTM5, GLT8D2, KCNK3, MX2, LMO7, SHISAL1, NAV2, MAMDC2, ETV4, HAND1, ERRFI1, MCC, LPL, EVI2B, LAMB3, FLNB, FOSL1, MYLK3, NIBAN1, KRT6A, G0S2, LIMD1, FHOD3, MYLK, MEGF6, KDM4B, IFI6, ITGA2, GPRC5C, LMO1, FGR, LDLR, HRH1

Column: kepi-12-09-1356555-s001.docx-9-Gene; kepi-12-09-1356555-s001.docx-12-Gene
Caption: kepi_a_1356555_supporting_information.docx
Genes (66): TBX3, TMEM156, SV2C, RNF145, TCP11L2, UST, PARP12, PI3, SEMA3A, SVIL, SLC39A14, SLCO4A1, SH2B3, SMTN, SERPINB2, PKDCC, PDE1A, ZNF704, SMAD6, ZC3HAV1L, OLFM1, S100A8, SOX7, ZNF831, SCNN1A, TGFA, WARS1, RALGPS2, SERINC5, TMEM140, SPOCK1, NCKAP5, S100A9, SIPA1L1, SEL1L3, ZEB1, ZNF395, OAS2, SERINC2, SLC7A11, PPP1R14A, PTGS2, SH2D2A, SLC22A23, NT5E, NEURL1B, RAB27B, PPP2R2B, ST3GAL5, PTK6, SLC15A3, PRKACA, PNPLA1, PDLIM5, TSPAN14, PRDM1, NET1, PRKAG2, NPAS2, SEMA6D, SPP1, PXDN, PSCA, OLFML1, SYNGR3, TSPAN12

Column: kepi-12-09-1356555-s001.docx-15-Genes
Caption: kepi_a_1356555_supporting_information.docx
Genes (24): KRT6A, ABCC2, FLNB, EPHA2, LAPTM5, DOCK4, DUSP2, CLDN1, CHST11, IFI6, DUSP5, HMCN1, LAMB3, FGR, EGFR, CDKN1A, FHOD3, ALDH3A1, COL8A1, G0S2, ANTXR2, COL6A1, DHRS3, AKR1C1

Column: kepi-12-09-1356555-s001.docx-16-Genes
Caption: kepi_a_1356555_supporting_information.docx
Genes (24): PTK6, SMAD6, RAB27B, TGFA, S100A8, LIMD1, PTGS2, ZEB1, MAMDC2, TSPAN12, SOX7, SEMA3A, PRKACA, TSPAN14, LIFR, S100A9, UST, LPL, MX2, MSLN, RNF145, NET1, MCC, MICAL2
